Gene lists read by software from the paper's tables and supplementary files (Rummagene). Names were converted to human gene symbols, whatever the organism studied; row order is not kept.

Genes (112): A2M SEMA3D DLK1 ADAMTS4 PCOLCE2 PRG4 PODNL1 EMCN APOA4 DRC1 DLL4 SBSPON ADAMTS12 FBN2 EGFL8 PDGFA PAPLN APOE C1QA FGF23 MSLN C1QC ADAMTS17 PKHD1L1 PTX3 PLA2G2D DOK7 PRSS35 AMH SCUBE2 CXCL14 EMILIN3 F10 EGFLAM ELN NGF DEF6 ADAMTS18 AGR2 C16orf54 MYH15 FCGBP CCL5 C6 ADAMTS7 FSTL3 PI16 DMP1 GJC3 FBLN1 ECM1 C1QB NID2 RPGRIP1 OSM ADAMTS14 SECTM1 C3 BMP4 VWF FGF12 MZB1 CCL2 WFIKKN2 PARM1 BMP5 POSTN GDF7 DPT NXPH1 BMPER NAPSA DCHS2 BMP6 PLA2G7 PXDN FBLN7 ADAMTSL1 REG3A FGF5 EBI3 CYTL1 APOD PLD4 FCN1 GDF11 FITM1 EMID1 ESM1 C1QTNF3 OGN RBP4 PRSS12 ADAMTS16 CCL4 NPTX1 C2 WNT11 DCN F5 APOA5 PLAU SEMA3E PAMR1 FRZB BANK1 CXCL12 BRI3BP AOAH PPM1N NTN1 CXCL13
Column: Data_Sheet_1.docx-1-Symbol
Caption: are described in the text, and additional methods are detailed in the Supporting Information (**Supplementary Materials and Methods**)  Click here for additional data file

Genes (113): THBS4 TF TIMP4 LTBP4 LIF COL7A1 ITIH3 COL10A1 VASH1 MMP12 TFPI COL12A1 THBS2 IGFBP2 SERPINE1 SPARCL1 TAC3 MATN3 LYZ SMTN SPP1 KIF19 UCN2 KCP VWA1 CCL21 STAC3 COL19A1 CCL22 TRH TLL1 CCL3L3 CFAP44 LGALS3 COL4A1 COL16A1 TNC CMTM3 SLAMF9 THBS1 IL36B IGF2 COMP TGFB1 CTHRC1 WNT16 CXCL6 CST7 LAMC3 COL5A3 MMRN1 VAV3 SLAMF8 TIMP3 COL11A1 TNFSF13B TNFSF13 IL17B CUEDC2 COL2A1 COL8A2 CILP2 IL1B COL24A1 CGREF1 CCL17 IL1RN SLIT2 MMP14 TNFSF14 GSN MMP19 TNFSF18 CMTM7 CILP COL8A1 MPO SH3TC1 COL6A3 MAMDC2 IGFBP3 LRG1 HMCN1 LCN2 MMP3 MMP9 MOG SHH COL9A1 VEGFC GPX3 CPXM2 CFI SMOC2 CELA1 TNFAIP2 XCL1 GREB1L HPX INSL3 SERPINF2 TGFBI LY6G6D SPON2 WNT10A SUSD2 IL12A SOD3 VTN HP IHH INHBB COL20A1
Column: Data_Sheet_1.docx-1-Symbol_1
Caption: are described in the text, and additional methods are detailed in the Supporting Information (**Supplementary Materials and Methods**)  Click here for additional data file

Genes (15): ADM PTX3 TNFAIP6 FN1 NR2E1 PDCD6IP VCAN DPYSL2 AKT1 HGF UGCG SRC CTNNB1 APOE YES1
Column: Data_Sheet_1.docx-3-Symbol
Caption: are described in the text, and additional methods are detailed in the Supporting Information (**Supplementary Materials and Methods**)  Click here for additional data file

Genes (38): COL4A5 CCKBR HMGA2 ADAMTS2 HOXA11 TGFBR1 TOP2A KMT5A CCND1 COL4A1 BSG EPHA2 COL5A2 ADAMTS15 BCL2L11 COL1A2 TGFBR2 COL1A1 COL4A2 HOXA1 FBXO32 FBXW7 IKZF1 CCN2 IL6R ADAMTS14 GRM3 TIMP3 CRTAP CRP TLR3 EZH2 EIF4E COL8A1 BCL6 COL5A1 IL6 GSK3B
Column: Data_Sheet_1.docx-4-Symbol
Caption: are described in the text, and additional methods are detailed in the Supporting Information (**Supplementary Materials and Methods**)  Click here for additional data file

Genes (36): MKNK1 PAK1 MAPKAP1 SERPINB5 LAMC1 PDCD4 TRIM63 NID1 RB1 PHF6 LOXL2 PTGS2 NFIA PDGFA LOXL4 MAP4K4 PIK3R1 PLEC KRAS WEE1 MKNK2 RECK PRC1 NID2 TRPS1 PRDM1 OSBPL2 NEFM PTEN PLOD2 SPRY1 P3H1 PLK1 PDGFB SPARC VCAN
Column: Data_Sheet_1.docx-4-Symbol_1
Caption: are described in the text, and additional methods are detailed in the Supporting Information (**Supplementary Materials and Methods**)  Click here for additional data file

Genes (15): COL5A2 EZH2 COL5A1 HOXA11 COL1A2 COL4A1 HMGA2 IKZF1 TRPS1 IL6 BCL2L11 BCL6 COL4A2 EPHA2 COL1A1
Column: Data_Sheet_1.docx-5-Symbol
Caption: are described in the text, and additional methods are detailed in the Supporting Information (**Supplementary Materials and Methods**)  Click here for additional data file

Genes (14): PLK1 TGFBR2 PTGS2 LOXL2 WEE1 PRC1 TOP2A RB1 PDCD4 TGFBR1 NID1 LAMC1 PDGFA PRDM1
Column: Data_Sheet_1.docx-5-Symbol_1
Caption: are described in the text, and additional methods are detailed in the Supporting Information (**Supplementary Materials and Methods**)  Click here for additional data file

Genes (6): IL6R CCND1 PTEN KRAS GSK3B PIK3R1
Column: Data_Sheet_1.docx-7-To_Molecule_s
Caption: are described in the text, and additional methods are detailed in the Supporting Information (**Supplementary Materials and Methods**)  Click here for additional data file

Paper: PMC7960786
